Source: Rummagene, which extracts columns of genes from supplementary tables. Genes are given as human symbols even where the study used another organism, and not in the table's order.

Genes (9): MID2 TFCP2 KRT38 REL FHL3 CARD9 LZTS2 TRAF1 MTUS2
Column: 1471-2164-16-S9-S2.nxml--Gene_Symbol
Caption: susceptible genes from the list of hub genes identified were identified summarized in Table **6**  List of AD Susceptible Genes Idenfied from the Prioritized List of Gene HubsLZTS2MTUS2TRAF1FHL3RELCARD9TFCP2MID2KRT38

Paper: PMC4547404
